Paper: PMC7131892 (part 177 of 222)
Gene lists read by software from the paper's tables and supplementary files (Rummagene). Names were converted to human gene symbols, whatever the organism studied; row order is not kept.

Column: NIHMS1554664-supplement-Sup_DataSet_6.xlsx-GO_Neuron_ADHD-Unnamed_216
Genes (33): BMS1, CHSY1, CIB1, CNR2, DPP4, EDNRB, ELFN2, EPHA2, FOXD1, FRS2, GPAA1, GRK6, IFNB1, INHBA, INS, MALT1, MGARP, NETO1, NRIP1, PA2G4, PRCP, PRKACB, RABEP2, RASEF, RNF185, SIPA1L1, SKA3, SLC6A19, SRPRB, SYNE3, TKFC, TM4SF20, TTLL4

Column: NIHMS1554664-supplement-Sup_DataSet_6.xlsx-GO_Neuron_ADHD-Unnamed_217
Genes (33): ABRAXAS2, ARF6, ARHGEF19, ARL5B, ARMC9, B2M, COL4A3, CUL4A, CYP7B1, DLGAP2, DOC2B, FCGR2A, HOXA10, IREB2, JUN, LMLN, LRRK2, MATN3, MOS, MS4A2, MYO1D, MYO7A, NICN1, PLEKHA7, RNF34, RPL37A, RPS6KL1, SATB1, SLC26A9, SMURF1, TWIST1, YAP1, YWHAB

Column: NIHMS1554664-supplement-Sup_DataSet_6.xlsx-GO_Neuron_ADHD-Unnamed_218
Genes (32): APOD, B2M, BCAN, BMS1, CEP57, CIB2, CRHBP, CTNND1, DUSP18, EFNA1, EPS8L2, FCGR1A, GPR37, HOXC11, HTR3A, KAT5, KLHDC8B, MYOF, NOLC1, NUMA1, OPA1, PDZK1, PELI2, PIM3, PLCB1, PRKDC, RIC8A, RPL10A, SUSD4, TNKS, TSGA10, XCL1

Column: NIHMS1554664-supplement-Sup_DataSet_6.xlsx-GO_Neuron_ADHD-Unnamed_219
Genes (32): ALS2CL, ARC, ARL2, ARL5B, BCL2, BOD1, CAPZA3, CATSPER2, CENPN, DAG1, ESRRA, GRK5, HAPLN2, HCN4, HOXB7, MTA1, MUC20, ODF2, PPP1R14A, PTCH1, S100A8, SCG5, SERPINA9, STIL, STRN3, TIRAP, TLK1, UBE2Q2, UNC13C, VMA22, XCL2, YWHAB

Column: NIHMS1554664-supplement-Sup_DataSet_6.xlsx-GO_Neuron_ADHD-Unnamed_220
Genes (31): CACNG2, CD300A, CDC42BPB, CHI3L1, DAG1, DOCK1, DYNLT1, ELMOD2, GID4, IRGQ, LRRTM3, MYO5A, NDEL1, NOLC1, NUSAP1, PDCL, PDIA3, PLK5, PPP1CB, PPP1R42, RAP1GDS1, RGS5, RPS27A, RUVBL2, SAA1, SDC4, SERPINA6, SLC31A2, SLC9A4, SYT15, USP19

Column: NIHMS1554664-supplement-Sup_DataSet_6.xlsx-GO_Neuron_ADHD-Unnamed_221
Genes (31): ANAPC11, CDC42EP4, CIAO2B, CSPG4, EP400, KCNE1, KIF23, KLHL14, MTOR, NPAS4, PDE5A, PJA2, PLEC, POSTN, PPP1CC, RAB8A, REG3G, RELA, RGS16, RNF38, RPS29, SCG5, SDHAF2, SLC31A1, SNAI1, STIM1, TPM4, TRIM55, UBC, UQCC3, USP47

Column: NIHMS1554664-supplement-Sup_DataSet_6.xlsx-GO_Neuron_ADHD-Unnamed_222
Genes (31): ARC, ARHGAP45, ATP6V1G1, BMPR2, CACNB3, CBX4, CIAO2A, CIMAP3, CPNE1, CST5, ENPEP, FER, FNBP1L, GRK5, GSC, HSPD1, IGSF22, IRGQ, ITGA1, MYO7A, NR1D2, OXTR, PIP5K1A, PTPN9, RHEBL1, SEPTIN10, SETD3, SOX4, SYBU, TRIB1, XIRP1

Column: NIHMS1554664-supplement-Sup_DataSet_6.xlsx-GO_Neuron_ADHD-Unnamed_223
Genes (31): ADAM9, ARK2C, CAMTA1, CIB1, CPTP, CST2, CTNNA3, FOXN4, GRID2IP, H2AC20, HAUS6, HRAS, KATNA1, MED16, MYC, NFKBIZ, PKP4, PLCB1, PLK1, PSMD1, RAB1A, RAB8A, RUNX2, SMURF1, SPTBN5, THY1, TOP1, TRPV3, TSPAN4, TTC9, TUBA1A

Column: NIHMS1554664-supplement-Sup_DataSet_6.xlsx-GO_Neuron_ADHD-Unnamed_224
Genes (31): ACTR2, ACVRL1, BCL2, CCL21, CHRM1, CST1, DOK7, EIF2B5, EML3, FBXO15, FZD4, GPR15LG, IQSEC1, LOXL2, MAP3K3, MTOR, MUC1, OTULIN, P2RY2, PI4KA, RGS6, RHEBL1, SHISA9, SMTN, SNTB2, SS18L1, TERB2, TICAM2, TTLL7, TUBA1C, WNT1

Column: NIHMS1554664-supplement-Sup_DataSet_6.xlsx-GO_Neuron_ADHD-Unnamed_225
Genes (31): ARL6IP1, BDNF, BMP4, BMPR2, BRINP2, CYP4F2, FEM1A, FMNL1, GDNF, GLMN, GRIN2B, HCRTR2, IFT172, INCENP, LY96, MAP2K1, MEI1, MUC1, MYO10, PIK3R4, PLA2G4B, PREB, PTEN, RAB4B, RGS7, SCARF2, STXBP5L, TAF7, TPM1, TUBA1A, WNT2B

Column: NIHMS1554664-supplement-Sup_DataSet_6.xlsx-GO_Neuron_ADHD-Unnamed_226
Genes (30): ADAP2, ADCY3, ADSS1, AHCYL1, BBS4, CBLC, CDKL4, CDT1, CYCS, DYNC1H1, EEF2, FEZ1, LIMS1, LIMS4, LRIG2, NOTCH2, PIK3R1, PREPL, PRKRA, RABGEF1, SAPCD2, SERPINB9, SOX9, SP1, TBCK, TCIM, TRPC6, TUBA1C, TWF2, UBE2C

Column: NIHMS1554664-supplement-Sup_DataSet_6.xlsx-GO_Neuron_ADHD-Unnamed_227
Genes (30): BLM, CTNND2, CYP4F12, DOC2B, DYNC2LI1, FZD8, KCNE1, LIMS3, LRPPRC, MIS12, MORF4L1, MRTFB, MYLK3, NEK7, NOSIP, PAX8, PLCL2, RAB3B, RAB4B, RASA1, RASA3, RCAN2, RNF34, SLC37A4, TNIP1, TOP1, TRAF6, TRIM45, TSR1, TSSK2

Column: NIHMS1554664-supplement-Sup_DataSet_6.xlsx-GO_Neuron_ADHD-Unnamed_228
Genes (28): ADCYAP1, ADRB2, AP1AR, ARHGAP26, ARHGAP30, ARL3, BICD1, CDH2, COP1, CTNNB1, CYP4A11, EEF2, EPM2AIP1, GIGYF2, IKZF1, INSIG2, MYCN, NF2, NRIP1, PIK3AP1, PPP1CA, RAB4A, RMDN3, SMAD2, STK38L, SVIL, TNFRSF21, TRIAP1

Column: NIHMS1554664-supplement-Sup_DataSet_6.xlsx-GO_Neuron_ADHD-Unnamed_229
Genes (27): ARAP1, BMPR2, CPAP, ELMO1, F2, FOXD3, FSCN2, GUCA1C, KCNAB1, MAJIN, MED1, MFHAS1, NKIRAS2, OPRPN, P2RX2, PLCE1, SEC31A, SOD1, SOX5, SSH3, SSTR2, TLN2, TSR1, TSSK1B, UBE2O, UFC1, UVRAG

Column: NIHMS1554664-supplement-Sup_DataSet_6.xlsx-GO_Neuron_ADHD-Unnamed_230
Genes (27): ACP2, AKT1, ANAPC2, ANXA7, ARF4, BBS7, BCR, CHUK, DST, DTL, FEN1, H1-7, KIT, KLF11, KLHL9, MAPT, MMUT, OTOG, PENK, PJVK, PPP1R3B, PTAFR, RAB4A, RPS7, SERPING1, TNFSF15, VASP

Column: NIHMS1554664-supplement-Sup_DataSet_6.xlsx-GO_Neuron_ADHD-Unnamed_231
Genes (28): ARHGAP18, AXIN2, BOK, BRAF, CDK3, CLIC4, FOXA2, ITGA1, ITGAV, MCRS1, NKIRAS2, PDGFRA, PLET1, PPP1CA, PRKAG1, PRNP, PTPRJ, PTPRM, RINL, SEPTIN2, SHTN1, SLC2A5, SLC8A1, TOP1, TTLL8, TUBA3E, UBR3, USO1

Column: NIHMS1554664-supplement-Sup_DataSet_6.xlsx-GO_Neuron_ADHD-Unnamed_232
Genes (28): AGAP4, ARF4, ATP1B1, BGLAP, CENPE, CENPW, CFAP126, CHTF8, FLRT3, FZD8, GAS6, H3-5, HAUS1, MARCHF4, P2RY1, PAK1, PARVB, POC1B, PRKDC, RHOH, RND1, RUVBL2, SLC40A1, SPPL3, TBX3, TIAM2, UBXN2A, USP19

Column: NIHMS1554664-supplement-Sup_DataSet_6.xlsx-GO_Neuron_ADHD-Unnamed_233
Genes (26): C15orf62, CFL1, CLDN4, CST9, EFNA5, EPHA1, FGF2, GDF11, H2AX, HAUS3, JAKMIP1, NCK1, NEDD1, OVOL2, PPM1E, RAB31, RGS14, RPS3, SEC24B, SEPTIN2, SLC30A1, TIPE3, TMEM201, UBA3, UBE2U, XCL2

Column: NIHMS1554664-supplement-Sup_DataSet_6.xlsx-GO_Neuron_ADHD-Unnamed_234
Genes (26): AJAP1, ATG3, BBS4, BUB1, CASQ1, CNMD, CTDSP2, GFM1, JUN, LRRK2, MKKS, PRKD1, RALGAPA2, RAP1GDS1, RASSF3, RGS20, RHOH, RPL38, SLX4, SMARCC1, STING1, SYCE3, TCHP, TKFC, TRIAP1, WASF2

Column: NIHMS1554664-supplement-Sup_DataSet_6.xlsx-GO_Neuron_ADHD-Unnamed_235
Genes (26): ADAMTS7, AFAP1, ARHGAP39, BOD1L2, CENPX, DAG1, DRC2, EFNA5, FCGR1A, GDF5, GM2A, H1-0, HNRNPU, KLHL8, LRRK2, PDE4B, PLA2G1B, PTPN2, RAB31, RAB3B, REN, RHOT2, RUNX1, TNFRSF10D, TRPC3, UBE2N

Column: NIHMS1554664-supplement-Sup_DataSet_6.xlsx-GO_Neuron_ADHD-Unnamed_236
Genes (26): AP2A1, CALM2, CCN3, CHMP4A, CIB1, CTDNEP1, CXCL9, DRD1, ESCO2, GFM1, KCNG3, MARCHF1, MPHOSPH8, MYO18A, NEIL2, PDPK1, PEAK1, PER1, PGLYRP3, RAB15, RAB24, SIX1, TBC1D28, TIRAP, USP6NL, WFIKKN2

Column: NIHMS1554664-supplement-Sup_DataSet_6.xlsx-GO_Neuron_ADHD-Unnamed_237
Genes (26): ANKLE2, ARL13B, CALR, CCSAP, CHMP1B, CSPG4, DOCK1, DYNC2I1, KIF2B, MAPK11, PFN3, PRKCE, RAB3B, RNF175, RSU1, SCN1A, SLC22A4, SLC39A8, SMYD3, SORD, SRGAP3, SYCE1, TFAP2A, TRRAP, UBASH3A, WFDC5

Column: NIHMS1554664-supplement-Sup_DataSet_6.xlsx-GO_Neuron_ADHD-Unnamed_238
Genes (25): AGTR1, BBS4, CSNK1D, CST6, GBA1, IFIT1, IPO4, ITGB2, MARCHF6, MRTFA, NF1, NPR1, PDE6G, PLCZ1, RAB24, RGS10, RPL4, SKA1, SLC22A5, SMO, SULF1, TMEM37, TRAPPC12, UBC, YOD1

Column: NIHMS1554664-supplement-Sup_DataSet_6.xlsx-GO_Neuron_ADHD-Unnamed_239
Genes (25): ABHD2, ARFGAP2, ARL13B, CACNA1A, CHD7, DPP4, DSG4, GRAMD2B, HOXD3, MMP13, MOS, NCOR2, NRG3, PTCH1, PTPN11, RAC3, RGPD4, SFN, SKP2, SLC39A5, SVIL, THY1, TRPC1, VAV2, ZNF746

Column: NIHMS1554664-supplement-Sup_DataSet_6.xlsx-GO_Neuron_ADHD-Unnamed_240
Genes (25): A2M, ARHGEF12, CADM2, CDC42EP2, HDAC2, HOXD9, IFT172, INSR, KCND3, KLHL27, LHFPL5, MUS81, NPR1, OTULIN, PDE2A, PEX14, POLR2A, PPP1R27, PRR5, RNF145, S100A1, SEPTIN12, SLIT2, SPAG17, TMBIM6

Column: NIHMS1554664-supplement-Sup_DataSet_6.xlsx-GO_Neuron_ADHD-Unnamed_241
Genes (25): ASB18, CORIN, HOXD10, ITGB1, LCK, LIN28B, LPAR3, LPAR6, LY96, MAP1LC3B, MAPT, MFN1, MIB2, RAC3, RBP4, RMND5B, SAXO1, SHC1, SLC22A12, SRGAP1, TCF4, TNKS, UMODL1, YES1, ZNF593

Column: NIHMS1554664-supplement-Sup_DataSet_6.xlsx-GO_Neuron_ADHD-Unnamed_242
Genes (25): CAMK2D, CNGB3, DRC4, GFRAL, GIMAP8, HOXD13, IHO1, KIF5A, KLHL3, LRRK2, MCMBP, METTL21C, MYO5A, NAB1, NLRX1, NPLOC4, P2RY6, PP2D1, RABGEF1, RGS18, RPLP2, SLC34A3, SPINK6, SYTL1, TBC1D9B

Column: NIHMS1554664-supplement-Sup_DataSet_6.xlsx-GO_Neuron_ADHD-Unnamed_243
Genes (24): ANK2, BCL2, BTBD9, CCDC40, CD151, CEP295NL, DOCK1, EME2, FAM161B, FCRL3, FGF2, GPR65, INSR, KIF2C, LEMD3, MYO1C, PLCL2, PTP4A2, RNF44, RYR1, SIPA1L1, STK39, TWSG1, WNT7B

Column: NIHMS1554664-supplement-Sup_DataSet_6.xlsx-GO_Neuron_ADHD-Unnamed_244
Genes (25): ADAMTS16, ARHGAP11A, ASAP2, BMPR1B, DCUN1D3, DLL1, DLL4, F2, GAK, H4C16, LRRC14, MFN1, MYL4, PIK3AP1, PPP1R2, PTEN, RAB33B, RNF217, SCN5A, SLC24A4, SNAPIN, STRN3, TPGS1, UBE2C, WHAMM

Column: NIHMS1554664-supplement-Sup_DataSet_6.xlsx-GO_Neuron_ADHD-Unnamed_245
Genes (25): ACTG1, ALDH1A2, APP, ARHGEF15, BAZ1A, BMPR2, CCT8, CDC42EP4, CENPS, ELMO1, GIMAP8, KCNMB1, LRRK2, PAPSS1, PGP, PML, RABGAP1L, RCSD1, SH2B2, SHPRH, SNAP47, SNCG, SRC, SUCLG2, WFDC10A

Column: NIHMS1554664-supplement-Sup_DataSet_6.xlsx-GO_Neuron_ADHD-Unnamed_246
Genes (24): AKT1, ALKAL2, ARF1, ASB15, BLM, C8A, CCNE2, CHRNA10, EGFR, FBN2, FZD2, GFI1, GTPBP2, KCNH6, LDB1, LRRC10, NOL3, PAK2, PTP4A3, RASGRP3, RUNDC1, TIAM1, TMEM235, UBE2F

Column: NIHMS1554664-supplement-Sup_DataSet_6.xlsx-GO_Neuron_ADHD-Unnamed_247
Genes (24): ADGRB1, ARPC5, ASB10, ATG7, BRAF, CAPZA2, CFAP74, CHML, CNIH3, COL2A1, COL5A1, DOCK5, DUSP8, EMP2, ERCC4, GAS1, PDPK1, PDZK1, PIK3R4, RAB33B, RADIL, RANBP2, RND1, STING1

Column: NIHMS1554664-supplement-Sup_DataSet_6.xlsx-GO_Neuron_ADHD-Unnamed_248
Genes (25): AFG3L2, ASAP1, CATSPER1, CDCA2, CRH, DDRGK1, E2F4, FBXO25, FES, GNAT3, INPP5B, LAMA5, LUM, PHACTR4, PRKACB, RAB43, RFTN2, RMI2, SPPL3, SRC, SUCLG2, SYT2, TRIM63, UBE2G2, YOD1

Column: NIHMS1554664-supplement-Sup_DataSet_6.xlsx-GO_Neuron_ADHD-Unnamed_249
Genes (25): ADPRHL1, AGAP6, ANKRD53, AOPEP, BTBD6, C1QTNF5, CHMP6, CTNNA3, CTSS, DNAH3, DPP10, GPR161, GTPBP2, H2AJ, HAPLN3, MRTFB, MTOR, NCK1, RAB37, RYR2, SIAH2, SLC39A6, STK38L, TRIM28, UHRF2

Column: NIHMS1554664-supplement-Sup_DataSet_6.xlsx-GO_Neuron_ADHD-Unnamed_250
Genes (25): ACSM6, ACTG1, ADCY10, ADCYAP1, CACNA1B, CDC26, CDH11, CDKN2A, CLN8, DNASE1, DYNC1I1, KCNE3, LATS1, MAP3K3, NCOA6, PGLYRP4, PPP1CC, RAB5A, RND1, SLC26A6, TBC1D8, THY1, TRNP1, UBOX5, WASF2

Column: NIHMS1554664-supplement-Sup_DataSet_6.xlsx-GO_Neuron_ADHD-Unnamed_251
Genes (25): ALG10B, ARHGAP19, BACC1, C1QC, CENPC, CEP170, EFNA5, FAF1, FBXO10, HORMAD2, HTR7, KIF3A, LAT, MAGI2, MYBPHL, PRPSAP2, RAB43, RASA2, RHOD, RYR3, S100A9, SMAD4, SYNJ1, TMEM114, WFDC10B

Column: NIHMS1554664-supplement-Sup_DataSet_6.xlsx-GO_Neuron_ADHD-Unnamed_252
Genes (24): AJM1, ARPC4, CACNA1A, DUSP29, EIF4A3, EMP2, EXOC4, GAS6, GNAQ, GRIN1, GSTO1, HASPIN, INAVA, LRSAM1, PRKN, PSEN2, RAB37, RUNX1, SIPA1, SNCA, SP5, TPPP3, TUBB8B, UBOX5

Column: NIHMS1554664-supplement-Sup_DataSet_6.xlsx-GO_Neuron_ADHD-Unnamed_253
Genes (24): ACSM6, ADM, ANO6, ARPC1A, ARPC2, BOD1, C1R, CALM3, CXCL13, DYM, GMPPB, HERC4, ITGA1, LMLN, PROS1, PTPRT, RARA, RNF212, SOD1, TBC1D26, TLR9, TRIM71, UBE2L3, WDPCP

Column: NIHMS1554664-supplement-Sup_DataSet_6.xlsx-GO_Neuron_ADHD-Unnamed_254
Genes (24): AQP1, ARHGAP8, CCNL2, CPLX2, GEN1, GRSF1, GSTM2, HRAS, IGFBP4, KCNA2, KLHL35, MICAL3, NPHP1, PCNT, PGLYRP3, PIP5K1C, PTPN1, RHOD, SERPING1, TIAM1, TRAT1, TRPM2, UBE2G2, UBE2H

Column: NIHMS1554664-supplement-Sup_DataSet_6.xlsx-GO_Neuron_ADHD-Unnamed_255
Genes (24): AGAP1, APP, ARHGDIG, CNGA3, CRACR2B, CRIPTO, CTLA4, DYNLT1, ERCC6, FIS1, ITGB4, KLHL1, MCMDC2, PPP1CC, PPP1R26, PTPRJ, RAB1B, RUSC1, SERPINA11, SLC39A3, TUBB8B, TWF2, UBASH3A, USP7

Column: NIHMS1554664-supplement-Sup_DataSet_6.xlsx-GO_Neuron_ADHD-Unnamed_256
Genes (24): ARFGAP3, ARL10, AURKB, CARM1, CDCA5, DRD2, FMN1, FXYD1, GMPPB, GPR32, GRHL3, ITGB2, KCNG2, KDM6B, MRTFA, PHB2, RACGAP1, SPAG16, SPRY4, SUMO2, TLR9, UBE3B, USP7, ZC3H12A

Column: NIHMS1554664-supplement-Sup_DataSet_6.xlsx-GO_Neuron_ADHD-Unnamed_257
Genes (22): ATP8A2, C14orf39, CRIPTO, EPHA2, F11R, FHIT, HRAS, HTR1A, KLHL21, MCPH1, MYH4, PEAK3, PGAM5, PPTC7, PRKCD, RAB6A, RNF144A, SCN2B, SERPINA5, SLC26A6, SYPL2, VAV2

Column: NIHMS1554664-supplement-Sup_DataSet_6.xlsx-GO_Neuron_ADHD-Unnamed_258
Genes (22): ARL4D, ATP1B1, CABS1, CCN1, CHMP7, CLN3, EPHB2, FBXO4, FCN2, GPR35, KIF26B, MPHOSPH8, OTUD4, PARVB, PLCB3, RAB1B, RAPGEF6, RBM14, RGS21, RRS1, SLC39A10, UBE2V1

Column: NIHMS1554664-supplement-Sup_DataSet_6.xlsx-GO_Neuron_ADHD-Unnamed_259
Genes (21): ADRA2A, ARHGAP27, ARL10, ARRDC1, BGLAP, CACUL1, DISC1, F2, HTT, INS, KAZN, LRRK2, MICAL2, RCC2, ROPN1L, S100A1, SLC39A1, TERF1, TLR3, TMCO1, TUBB6

Column: NIHMS1554664-supplement-Sup_DataSet_6.xlsx-GO_Neuron_ADHD-Unnamed_260
Genes (20): ARK2N, DIRAS1, FHIT, GSC, KCNE1, NLRX1, P2RY11, PCBP2, PPIA, RAB6A, RGS12, SEPTIN1, STRADA, STYX, SYBU, SYK, TEKT4, VEGFC, WNT9A, XCL1

Column: NIHMS1554664-supplement-Sup_DataSet_6.xlsx-GO_Neuron_ADHD-Unnamed_261
Genes (20): ABR, AFAP1, ARL4D, ATG10, CALM1, CASQ1, CEBPA, DCDC2, FCRL3, ITPR1, OR56A1, OSR1, PBXIP1, PRKACG, RCC1, RHOG, SEC16A, SPOCK3, SRC, WNT2B

Column: NIHMS1554664-supplement-Sup_DataSet_6.xlsx-GO_Neuron_ADHD-Unnamed_262
Genes (19): ABL2, ARHGAP35, CACNA1C, CCT3, DRC5, LRRC14, MEIOC, MEIS1, MME, MYCN, OR5T1, PPP1R14C, SERPINA3, STOML2, SYT8, TRIM36, TUBAL3, TUBB6, ZNF675

Column: NIHMS1554664-supplement-Sup_DataSet_6.xlsx-GO_Neuron_ADHD-Unnamed_263
Genes (20): AMIGO1, CD55, CDC73, CLASP2, DIRAS1, EGLN2, FEZ1, IGF2R, KALRN, LNPK, MAP1LC3C, MAPK15, MED21, MTOR, PRKCB, S100A8, SH2B2, TBC1D32, THRB, TUFM

Column: NIHMS1554664-supplement-Sup_DataSet_6.xlsx-GO_Neuron_ADHD-Unnamed_264
Genes (19): ARF1, CEP78, CLEC4E, CLRN1, CSRNP1, DOC2A, DVL3, GFI1, GIMAP7, KCNIP1, LRP4, MRTFA, PCBP2, PTPRO, RANBP2, RHOG, SKA2, STYXL2, UBE2J1

Column: NIHMS1554664-supplement-Sup_DataSet_6.xlsx-GO_Neuron_ADHD-Unnamed_265
Genes (19): AHSG, APLNR, ARPC5, CALM2, CEP57L1, CLEC4D, DRD3, FBXL2, INPP5E, KCNK4, KIF15, PHACTR4, RAB39A, RACGAP1, SEC24D, SMG5, SPINK14, SVIL, TUBAL3

Column: NIHMS1554664-supplement-Sup_DataSet_6.xlsx-GO_Neuron_ADHD-Unnamed_266
Genes (19): CAV3, CDCA2, CDHR1, CIITA, CNEP1R1, DIO2, DPP4, EDNRA, FER, GPR17, HSP90B1, PDGFRA, RFTN2, RMND5A, SFRP2, SHROOM1, SRC, TBC1D24, TUFM

Column: NIHMS1554664-supplement-Sup_DataSet_6.xlsx-GO_Neuron_ADHD-Unnamed_267
Genes (19): ARL14, ASB14, BICD1, COL4A2, CRK, CTSS, DRD2, FLI1, GIMAP7, KCNB2, KIF18B, KIF6, PDGFC, PPP1CB, RPL37A, SERPINA1, TRIP12, TRPM8, WNT4

Column: NIHMS1554664-supplement-Sup_DataSet_6.xlsx-GO_Neuron_ADHD-Unnamed_268
Genes (19): AGTR1, CDC42EP3, CDK5, CTNND1, FANCM, GALR2, GPD1L, HNF1A, LONRF1, NOD2, PEDS1, PGLYRP4, PPM1N, RAB39A, SAR1B, SEPTIN1, SERPINB2, SRD5A1, TMEM138

Column: NIHMS1554664-supplement-Sup_DataSet_6.xlsx-GO_Neuron_ADHD-Unnamed_269
Genes (19): ARHGAP25, CD3D, CIITA, GJA1, HAPLN1, HHEX, KIF27, MAB21L1, MDP1, ROM1, RPL10A, S100A9, SERPINB13, SLC8A1, SLX4, TBX3, TRIM11, TRPC1, UBE2V1

Column: NIHMS1554664-supplement-Sup_DataSet_6.xlsx-GO_Neuron_ADHD-Unnamed_270
Genes (19): ARL14, BMPR2, CR1L, DDAH1, ELF5, HNRNPU, INAVA, ITGA1, LECT2, LRRC55, LYN, NFKBID, PCDH15, PLXNB1, RAP2B, REEP3, SH3RF1, SNCA, SYCP2

Column: NIHMS1554664-supplement-Sup_DataSet_6.xlsx-GO_Neuron_ADHD-Unnamed_271
Genes (18): ARL2, ARPC2, CACNA2D1, CAMK2D, CD300A, DYNC1H1, ELOC, ITGA7, KCNH8, MCPH1, PPME1, RANBP3L, SEPTIN1, SKA3, SRPRA, SVIP, TMEM218, UCHL1

Column: NIHMS1554664-supplement-Sup_DataSet_6.xlsx-GO_Neuron_ADHD-Unnamed_272
Genes (18): AHI1, ANGPT1, ANK2, CSGALNACT1, EML5, ENKUR, FADD, GBP6, MAB21L1, MC1R, MCMBP, PPP1CB, PRKD1, RABGEF1, STXBP5, STYX, TRAT1, UBXN2B

Column: NIHMS1554664-supplement-Sup_DataSet_6.xlsx-GO_Neuron_ADHD-Unnamed_273
Genes (18): ABRAXAS2, CXADR, DLG5, EME2, FBXL18, GRIA1, HTR2B, IFI16, KCND2, LPA, PPP2R2A, RAP2B, RPS29, RSPO2, SLC30A5, TAGAP, TNIP2, TUBA8

Column: NIHMS1554664-supplement-Sup_DataSet_6.xlsx-GO_Neuron_ADHD-Unnamed_274
Genes (18): AIM2, DHRS7C, DLC1, ELFN1, FMN2, GPR6, INPP5D, ITGA1, LRIG2, NFIB, RNF20, SCLT1, SEPTIN9, SPACA9, SRPRA, TSLIG2, TTN, UVRAG

Column: NIHMS1554664-supplement-Sup_DataSet_6.xlsx-GO_Neuron_ADHD-Unnamed_275
Genes (18): ALDH1A1, CEP295, CER1, CTLA4, GBP6, GCSAML, GHRL, KIF5A, MED7, PCDH8, PDE4B, PDXP, SEPTIN5, SLC25A31, SLC39A4, SYCP1, TSPAN4, UBE2J1

Column: NIHMS1554664-supplement-Sup_DataSet_6.xlsx-GO_Neuron_ADHD-Unnamed_276
Genes (18): ATL3, ATP2B2, BACH1, CEP57, CHAMP1, CPAP, CR1, GAPVD1, KCNH7, LCN2, MIGA2, PGAM5, PI4KA, PTK2, SEC13, SPRY2, TUBA8, ZC3H12A

Column: NIHMS1554664-supplement-Sup_DataSet_6.xlsx-GO_Neuron_ADHD-Unnamed_277
Genes (17): ADSS1, ARHGAP12, CACNA1D, CARD16, CCT2, DRD1, KIT, MUC15, PRKCD, RABGAP1L, SCARF2, SERPINH1, SETDB2, SH3RF2, SLC39A12, SMC5, STING1

Column: NIHMS1554664-supplement-Sup_DataSet_6.xlsx-GO_Neuron_ADHD-Unnamed_278
Genes (17): ARL15, BRAF, CLCNKB, CLMP, FMN1, GATA4, GSTO1, HMGA2, MUC17, OTUD4, PFKM, RNF207, SEPTIN9, SPINK9, TOP1, TSC1, UBE2L6

Column: NIHMS1554664-supplement-Sup_DataSet_6.xlsx-GO_Neuron_ADHD-Unnamed_279
Genes (17): ADM, ANO9, ARHGAP42, ARID5B, CATSPER3, DRG1, DYNC1I1, F11R, FBXO32, HLX, LIMS4, MUC3A, NDEL1, PRC1, SEPTIN5, SERPINB4, TLR3

Column: NIHMS1554664-supplement-Sup_DataSet_6.xlsx-GO_Neuron_ADHD-Unnamed_280
Genes (17): ATL3, CENPW, CGAS, DRD2, IL10, ITGAM, LIMS3, NDEL1, NSMCE2, PINK1, PIP4K2A, PLK1, PTPRK, SERPINB5, SRL, STAC3, STC1

Column: NIHMS1554664-supplement-Sup_DataSet_6.xlsx-GO_Neuron_ADHD-Unnamed_281
Genes (16): ADAMTS12, ADSS1, ARL17A, FCER1G, FOS, IL1RN, JPH2, KCNQ5, KLHL40, MAP1A, SGSM1, SPINK13, SYCE1L, SYK, TEKT5, TNNI1

Column: NIHMS1554664-supplement-Sup_DataSet_6.xlsx-GO_Neuron_ADHD-Unnamed_282
Genes (16): ARL15, CALHM1, CD14, CETN3, CFC1, COL28A1, FLI1, ITPR1, KCNE2, LCMT1, MAPRE2, PRKACG, RNF111, SEPTIN10, SYNJ1, TBC1D21

Column: NIHMS1554664-supplement-Sup_DataSet_6.xlsx-GO_Neuron_ADHD-Unnamed_283
Genes (16): ARL4C, CACNA1C, CALM3, FNIP1, GOLGA2, KLF4, MAP10, MERTK, OSCAR, PDE6G, PTH, RCAN1, STOML2, TBC1D2B, TPCN1, TRIM63

Column: NIHMS1554664-supplement-Sup_DataSet_6.xlsx-GO_Neuron_ADHD-Unnamed_284
Genes (16): ACTC1, AKAP6, ANKLE1, CYP4A11, CYRIB, DSPP, FPR2, HMSD, KATNAL2, MBL2, NUP62, PRKG1, RAB42, RNF166, TBC1D16, TFAP2A

Column: NIHMS1554664-supplement-Sup_DataSet_6.xlsx-GO_Neuron_ADHD-Unnamed_285
Genes (16): ACE, CDC42EP5, CIBAR2, DRD3, DRG1, FBXW5, FPR1, GCM1, MEPE, NPSR1, PHB2, PRKCB, SPINK8, STIM1, TRAPPC10, TUBB4B

Column: NIHMS1554664-supplement-Sup_DataSet_6.xlsx-GO_Neuron_ADHD-Unnamed_286
Genes (16): ABR, AXIN2, BMP3, CABYR, CLEC4E, EDNRA, FOXF2, GPX1, KASH5, KCNJ11, LRRK2, PRKCE, RNF212B, SRL, TUBA1A, UBE2Z

Column: NIHMS1554664-supplement-Sup_DataSet_6.xlsx-GO_Neuron_ADHD-Unnamed_287
Genes (16): AQP1, ARL17A, BMP6, CLEC4D, DNAAF1, MUC7, MYO7A, NPR2, NUGGC, P2RX2, RGS14, STX5, SYCE3, TMEM178A, TUBA1C, UBR1

Column: NIHMS1554664-supplement-Sup_DataSet_6.xlsx-GO_Neuron_ADHD-Unnamed_288
Genes (16): AMFR, ANKH, ARHGAP35, ARL9, CCSAP, CLCN1, HSP90B1, KIF4B, NCKAP5L, PTH, SEPTIN10, SERPINB10, SULF1, TBC1D10B, TRIM58, WIPF2

Column: NIHMS1554664-supplement-Sup_DataSet_6.xlsx-GO_Neuron_ADHD-Unnamed_289
Genes (16): BBS5, CALM3, DAPK1, FGG, GJA1, KIFC2, LIMS1, LRRK1, NKAIN2, PDE1C, PDE2A, PHB1, RAD21L1, TNFRSF6B, UBE2J2, YAP1

Column: NIHMS1554664-supplement-Sup_DataSet_6.xlsx-GO_Neuron_ADHD-Unnamed_290
Genes (16): ANXA6, ARL4C, CATSPER4, CDK2AP2, CRK, FGA, FLCN, MAP2K5, RALGAPB, SLC30A6, SPTBN4, TERB1, TGFA, WFDC6, WNT7A, ZER1

Column: NIHMS1554664-supplement-Sup_DataSet_6.xlsx-GO_Neuron_ADHD-Unnamed_291
Genes (16): EPPIN-WFDC6, FGB, GRM1, GRM7, KLF10, MED27, NOD2, PROM2, PTTG2, RAB40C, RAB42, RTF1, S100A1, S1PR1, TEKT1, TRIM46

Column: NIHMS1554664-supplement-Sup_DataSet_6.xlsx-GO_Neuron_ADHD-Unnamed_292
Genes (16): BMP6, CD3D, CENPS-CORT, CLASP2, DAPK1, HID1, MYL3, NAIP, NKIRAS1, ODF1, PIK3CD, PPARGC1B, RGS19, STRA6, TUBB4B, UBE2Q1

Column: NIHMS1554664-supplement-Sup_DataSet_6.xlsx-GO_Neuron_ADHD-Unnamed_293
Genes (16): BCL2, CCL11, CYP11B1, DNM3, FBXL13, FLACC1, GNAQ, HOOK3, IFT172, LRRK2, NFKBID, PINX1, PTTG2, SCN8A, SLC25A27, SPICE1

Column: NIHMS1554664-supplement-Sup_DataSet_6.xlsx-GO_Neuron_ADHD-Unnamed_294
Genes (16): C3AR1, CACNA2D1, CADPS, CHMP4A, FBXO27, HTT, KIF5C, KRT1, LRP5, MMP16, NUGGC, RASGRP1, SERPINE3, SIX3, TMEM237, TUBA3C

Column: NIHMS1554664-supplement-Sup_DataSet_6.xlsx-GO_Neuron_ADHD-Unnamed_295
Genes (15): AGAP5, ALX3, ARL9, CD300A, CHMP1B, FYCO1, INS, KCNJ3, KLHL10, LBX1, MYO5A, PRNP, REEP4, SPAG17, THY1

Column: NIHMS1554664-supplement-Sup_DataSet_6.xlsx-GO_Neuron_ADHD-Unnamed_296
Genes (14): ASB16, ATL1, BMP10, CCL19, DAPK1, DUSP5, DYNLRB2, FADD, FGF18, JPH3, MALT1, PLCG2, SAXO1, SPRY1

Column: NIHMS1554664-supplement-Sup_DataSet_6.xlsx-GO_Neuron_ADHD-Unnamed_297
Genes (15): ABCE1, AGFG1, ANXA6, BPIFA1, CARD18, CLEC7A, GDF6, GNAQ, GPN1, KIF20B, MED11, NPPC, SNTB2, TNIP2, UBASH3B

Column: NIHMS1554664-supplement-Sup_DataSet_6.xlsx-GO_Neuron_ADHD-Unnamed_298
Genes (15): ARC, ATP1A1, CCNF, GHRL, GRIA1, INPP5D, MEI4, MUCL1, NET1, NUDT16, PPEF2, RAB40C, RBP4, ROR2, SYTL3

Column: NIHMS1554664-supplement-Sup_DataSet_6.xlsx-GO_Neuron_ADHD-Unnamed_299
Genes (14): ADORA1, CCT8, CHMP4C, GCSAML, ITGAV, KLHL6, MMP14, NKIRAS1, OPA1, RALGAPA1, RGS14, RYR2, SLC24A2, SYVN1

Column: NIHMS1554664-supplement-Sup_DataSet_6.xlsx-GO_Neuron_ADHD-Unnamed_300
Genes (14): CDK20, CPA3, DCXR, DNM3, FGF2, HRAS, KIT, MCU, MTOR, RANBP17, SIN3A, SUN1, THEMIS, ZYG11B

Column: NIHMS1554664-supplement-Sup_DataSet_6.xlsx-GO_Neuron_ADHD-Unnamed_301
Genes (14): BBS7, CDK5, ETS2, FAM161A, GSTM2, HK1, KCNMA1, KLHL21, MYD88, PTK2, RAB12, RIN1, TUBA3C, UCN

Column: NIHMS1554664-supplement-Sup_DataSet_6.xlsx-GO_Neuron_ADHD-Unnamed_302
Genes (13): ARHGAP1, CXCL13, FRAS1, FXYD7, GABARAP, GIMAP1, HYDIN, MUC15, RELA, SLC38A10, TRIM58, YWHAZ, ZC3H12A

Column: NIHMS1554664-supplement-Sup_DataSet_6.xlsx-GO_Neuron_ADHD-Unnamed_303
Genes (13): ACAN, ARL2, ATL1, CDK1, GEM, GUCY1A1, KLHDC8A, MUC17, NPTN, SHISA9, SHROOM3, TBC1D10C, WDR19

Column: NIHMS1554664-supplement-Sup_DataSet_6.xlsx-GO_Neuron_ADHD-Unnamed_304
Genes (14): A2M, CNGA1, DCLK2, DRC1, GBP7, GHRL, LEF1, MUC13, MUC3A, NPY1R, SYK, TLR9, TRIM17, WDR19

Column: NIHMS1554664-supplement-Sup_DataSet_6.xlsx-GO_Neuron_ADHD-Unnamed_305
Genes (14): ARL16, ATP2B2, BORCS5, CFAP251, EGF, EPPIN-WFDC6, GPN1, ITGAM, NPY5R, RHOG, SKI, TLR10, ZNF804A, ZSWIM2

Column: NIHMS1554664-supplement-Sup_DataSet_6.xlsx-GO_Neuron_ADHD-Unnamed_306
Genes (14): CD14, DZIP1L, ERAP1, EXTL1, FBXO41, GNAT3, NDEL1, NUDT16, RABEP2, SEC24B, SHANK3, SPPL3, TLR1, TTLL6

Column: NIHMS1554664-supplement-Sup_DataSet_6.xlsx-GO_Neuron_ADHD-Unnamed_307
Genes (12): ERAP2, FBN2, FPR2, JUN, KIF5B, OPA1, PKD1L1, RAB6C, SLC30A2, STX3, TLR6, WASF2

Column: NIHMS1554664-supplement-Sup_DataSet_6.xlsx-GO_Neuron_ADHD-Unnamed_308
Genes (13): ADAMTS4, ARL17B, CARTPT, FPR1, GCSAM, HTR6, PRICKLE1, RANBP17, RIC8A, RNF149, SV2A, TERB2, TPPP

Column: NIHMS1554664-supplement-Sup_DataSet_6.xlsx-GO_Neuron_ADHD-Unnamed_309
Genes (13): ALS2CL, CFAP298, COL2A1, DCST1, IL20RB, MEI1, NME1, PRKCE, RAB12, STC1, TBCA, TBX20, WNT9B

Column: NIHMS1554664-supplement-Sup_DataSet_6.xlsx-GO_Neuron_ADHD-Unnamed_310
Genes (12): ATP13A2, COL1A2, DRC7, GIMAP1, GOLGA2, HRAS, KBTBD8, LRIG3, MAP6, MUC7, SNX18, STC1

Column: NIHMS1554664-supplement-Sup_DataSet_6.xlsx-GO_Neuron_ADHD-Unnamed_311
Genes (13): ARL2, ATP6V0D1, DNAI2, FPGT, GPER1, NLRP6, PRRT2, PTPRQ, RCC2, RNF25, RSPH1, RUNX1, WIPF2

Column: NIHMS1554664-supplement-Sup_DataSet_6.xlsx-GO_Neuron_ADHD-Unnamed_312
Genes (12): CALM3, CDT1, CFAP410, DUSP6, ELMOD2, FGG, GBP7, HDAC3, NOS3, NPR2, RCHY1, TRAF6

Column: NIHMS1554664-supplement-Sup_DataSet_6.xlsx-GO_Neuron_ADHD-Unnamed_313
Genes (13): ARL16, CDC42EP4, FBXO40, FGA, FOXN4, NEK8, PTH1R, PTPN2, TMEM65, TMPRSS3, TRAPPC2L, TUBB3, TUBB8B

Column: NIHMS1554664-supplement-Sup_DataSet_6.xlsx-GO_Neuron_ADHD-Unnamed_314
Genes (12): ARHGAP42, ARHGAP45, CCR5, DTX3L, FGB, GNAT3, MAP3K11, PDX1, SQSTM1, TRAPPC9, YES1, ZNF385A

Column: NIHMS1554664-supplement-Sup_DataSet_6.xlsx-GO_Neuron_ADHD-Unnamed_315
Genes (12): BBS4, CACNB2, LRP5, MIS12, MUC20, PIK3CD, PTH1R, RAB6C, RNF168, SAA1, SCRIB, SHANK2

Column: NIHMS1554664-supplement-Sup_DataSet_6.xlsx-GO_Neuron_ADHD-Unnamed_316
Genes (12): ARL17B, AVPR1A, BCL2, CD300A, DNAH12, F2R, FBXW12, GRIN2C, KNCN, PAWR, TAL1, TGFB1I1

Column: NIHMS1554664-supplement-Sup_DataSet_6.xlsx-GO_Neuron_ADHD-Unnamed_317
Genes (11): ANAPC10, C3AR1, CCL13, CD19, CTNNB1, DHRS3, GATA6, HCRT, KLC2, NME1, SCN3B

Column: NIHMS1554664-supplement-Sup_DataSet_6.xlsx-GO_Neuron_ADHD-Unnamed_318
Genes (11): CCDC40, CKAP5, GNG3, JUN, MAP4K2, MATN1, NDST2, PRNP, RGMA, RNF180, UBXN10

Column: NIHMS1554664-supplement-Sup_DataSet_6.xlsx-GO_Neuron_ADHD-Unnamed_319
Genes (12): ALPL, ANPEP, DISC1, EIF4A3, FPGT, GRB2, MAJIN, MALT1, MED30, PLCB1, TPCN2, TTLL11

Column: NIHMS1554664-supplement-Sup_DataSet_6.xlsx-GO_Neuron_ADHD-Unnamed_320
Genes (11): BAIAP2, CFAP36, CLEC7A, HOOK3, NAV2, RGS6, RNF183, SELENON, SMAD4, UBE2N, USP1

Column: NIHMS1554664-supplement-Sup_DataSet_6.xlsx-GO_Neuron_ADHD-Unnamed_321
Genes (12): CFAP221, FCER1A, FLVCR1, HECTD2, MOBP, MUCL1, RGS7, SLC30A7, SLC39A3, SMAD3, TUBB3, TUBB6

Column: NIHMS1554664-supplement-Sup_DataSet_6.xlsx-GO_Neuron_ADHD-Unnamed_322
Genes (11): ARHGEF37, BBS5, CEP120, COL6A1, FLVCR1, KLHL6, MARCHF8, PAK2, PKDCC, STIM1, TCP11L1

Column: NIHMS1554664-supplement-Sup_DataSet_6.xlsx-GO_Neuron_ADHD-Unnamed_323
Genes (11): CCDC125, DNALI1, FRZB, KBTBD6, LGALS9, MAIP1, MUC16, OR51E2, RMDN1, SOD1, THEMIS

Column: NIHMS1554664-supplement-Sup_DataSet_6.xlsx-GO_Neuron_ADHD-Unnamed_324
Genes (11): ADAP2, BTRC, CDK5R1, CPLX1, EN1, EPHA2, IFT122, MYD88, NPLOC4, S100A9, SERPINF2

Column: NIHMS1554664-supplement-Sup_DataSet_6.xlsx-GO_Neuron_ADHD-Unnamed_325
Genes (11): ARIH1, ATP1A1, BCL10, IL13, LCK, MSX1, NTF3, PTGDR, RELA, RHO, TBL1XR1

Column: NIHMS1554664-supplement-Sup_DataSet_6.xlsx-GO_Neuron_ADHD-Unnamed_326
Genes (10): BDKRB2, BMP10, CCN1, CUL5, NMD3, PROK2, RASA3, SLC9B1, TBK1, TUBAL3

Column: NIHMS1554664-supplement-Sup_DataSet_6.xlsx-GO_Neuron_ADHD-Unnamed_327
Genes (11): ACTG1, ARHGAP30, AURKB, C1QB, CCR1, MYL1, NPPC, PRKACB, PTK2, RAG1, SLC9B2

Column: NIHMS1554664-supplement-Sup_DataSet_6.xlsx-GO_Neuron_ADHD-Unnamed_328
Genes (11): AKTIP, ARAP1, C1QA, CHRM1, F2RL2, IHH, INTU, LMO4, NLGN1, PLA2G6, RCC2

Column: NIHMS1554664-supplement-Sup_DataSet_6.xlsx-GO_Neuron_ADHD-Unnamed_329
Genes (11): AHCYL1, BCR, CCDC66, FBXO22, GRIK2, MUC13, MYRIP, PDE4B, POC1A, SLC39A1, TGFBR2

Column: NIHMS1554664-supplement-Sup_DataSet_6.xlsx-GO_Neuron_ADHD-Unnamed_330
Genes (11): COL4A3, HHIP, MAP6D1, MUC6, SEMA4D, SLC30A8, TIPARP, TLR10, TRAPPC1, TRIM68, WNT9A

Column: NIHMS1554664-supplement-Sup_DataSet_6.xlsx-GO_Neuron_ADHD-Unnamed_331
Genes (11): CXCL10, FIGN, GPER1, IQUB, KLHL26, OSR1, RINL, RYK, SFTPA2, TLR1, UBB

Column: NIHMS1554664-supplement-Sup_DataSet_6.xlsx-GO_Neuron_ADHD-Unnamed_332
Genes (11): ADRB2, AGRN, GDF7, KIAA1586, LETM2, MUC1, SKA2, SLC9B2, TLR6, TMED10, TMEM67

Column: NIHMS1554664-supplement-Sup_DataSet_6.xlsx-GO_Neuron_ADHD-Unnamed_333
Genes (11): ADORA2B, AGAP4, FXN, GCSAM, IRF7, MTA1, PLXNB1, PRKACG, PTAFR, RNF187, WDPCP

Column: NIHMS1554664-supplement-Sup_DataSet_6.xlsx-GO_Neuron_ADHD-Unnamed_334
Genes (11): AFF3, C15orf62, CD300LF, HRAS, KIF27, NPR1, POC1A, RFWD3, SLC8A1, SYT9, TRPV6

Column: NIHMS1554664-supplement-Sup_DataSet_6.xlsx-GO_Neuron_ADHD-Unnamed_335
Genes (11): ANKS6, CEP57L1, KIF5B, KLHL30, LNPK, LRRC70, NLRP6, PITX2, PROKR1, RALGAPA2, STOML2

Column: NIHMS1554664-supplement-Sup_DataSet_6.xlsx-GO_Neuron_ADHD-Unnamed_336
Genes (11): DRD5, HAND2, LILRB4, LRIG1, LRRK2, MICU2, PIK3CD, RNF181, RP1L1, TRAF6, TTC8

Column: NIHMS1554664-supplement-Sup_DataSet_6.xlsx-GO_Neuron_ADHD-Unnamed_337
Genes (11): AK8, COL8A1, FPR3, HHIP, PDZD8, PTPN2, TACR3, TBC1D28, TMEM129, TRAPPC12, TUBA8

Column: NIHMS1554664-supplement-Sup_DataSet_6.xlsx-GO_Neuron_ADHD-Unnamed_338
Genes (11): A2M, AGBL2, CARD9, DNAH2, FEM1B, P2RY1, PHLDB2, PLEKHG4, RANBP3L, RASGRP1, SLC39A13

Column: NIHMS1554664-supplement-Sup_DataSet_6.xlsx-GO_Neuron_ADHD-Unnamed_339
Genes (11): ADRA1B, AVPR1A, DMBT1, IFTAP, KNTC1, MOS, NIPBL, SFRP2, SRGAP3, UBE2V2, YES1

Column: NIHMS1554664-supplement-Sup_DataSet_6.xlsx-GO_Neuron_ADHD-Unnamed_340
Genes (11): ADORA2B, CCDC68, CITED2, MUC20, NF1, NSMCE1, RIC3, SEPTIN9, SYT12, TBC1D32, TREML4

Column: NIHMS1554664-supplement-Sup_DataSet_6.xlsx-GO_Neuron_ADHD-Unnamed_341
Genes (11): CEP83, DRC10, FAM110C, PAWR, PLSCR1, PRKCB, RGPD4, RSPO3, SGCD, TBXT, TRIM56

Column: NIHMS1554664-supplement-Sup_DataSet_6.xlsx-GO_Neuron_ADHD-Unnamed_342
Genes (11): AKAP13, ARHGEF12, CD19, CFAP52, DYNLT2, GALR1, GNA12, HAP1, S100A14, SHH, UBE2E3

Column: NIHMS1554664-supplement-Sup_DataSet_6.xlsx-GO_Neuron_ADHD-Unnamed_343
Genes (11): CATSPER2, CEP19, COL1A2, DNAH14, FSHR, GRB2, HMGB1, HSP90B1, RSPO2, SRGAP1, UBE2E1

Column: NIHMS1554664-supplement-Sup_DataSet_6.xlsx-GO_Neuron_ADHD-Unnamed_344
Genes (11): CER1, GAA, KIF18B, LDHC, LEMD3, LONRF2, PAX5, SMAD3, TBC1D9B, TNFRSF11B, UBE2N

Column: NIHMS1554664-supplement-Sup_DataSet_6.xlsx-GO_Neuron_ADHD-Unnamed_345
Genes (11): ATP2A2, CPN2, CRB2, KATNA1, KCNK3, KIF7, PIK3R4, RNF34, SIPA1L1, STIM1, UNCX
